Paper: PMC7371805
Gene lists read by software from the paper's tables and supplementary files (Rummagene). Names were converted to human gene symbols, whatever the organism studied; row order is not kept.

Column: 40575_2020_82_MOESM3_ESM.xlsx-Tabelle4-Unnamed_1
Caption: The **1**  Additional file 3: Table S1. Candidate gene list for frequent diseases in the Dalmatian dog according to “The veterinary medical guide to dog and cat breeds” and the NCBI database
Genes (1990): SLC26A1, CRYBB3, AXL, IRAK1, FADS2, ALDH1A2, TMPO, ESAM, TRIOBP, AIPL1, TRIP4, SFRP1, SLC10A2, KLHL40, GAP43, FCER1A, OSM, GLI3, TNFRSF6B, RFTN1, CTSF, ACKR3, LCT, TRPC3, POU3F4, TFAP2B, COL4A6, SLC26A5, PLEKHG5, HYCC1, SGCD, LMX1B, MSH2, ROR1, IL31, ODAD1, PDE3B, CRPPA, EPYC, TGFBR1, SHC1, SLC25A46, MS4A2, PRP4K, AGXT2, IL1B, IL12B, SFTPD, MT-CYB, NDUFA2, VMA21, DNAJB13, NKX2-5, SOD2, PAX2, ZMPSTE24, MYLK2, MCOLN1, IFT54, IL21, LHFPL6, MYD88, NR1I3, SLC17A9, RPS6KB1, TNFSF4, CNR1, DOT1L, SMAD4, SCN4B, PDHA1, DSG2, PCBD1, OPA3, TRPM6, GPX3, CITED2, XK, WNT7A, PON2, STX1A, SGCZ, HMGB3, TMEM70, CYP2E1, PDGFRA, NCKAP5, GDF6, SH3TC2, OSBPL2, GLB1, CYP7A1, ADRB2, SPTAN1, AK7, EDNRA, SIX3, PITX3, ATP7A, MYBPC1, BCL2, HSPG2, HPSE, ACTB, PON3, MT-ND2, CCR3, INPP5K, MYC, ACD, NDUFAF6, EFNA5, CLU, CACNB2, DRC2, MRPS7, ZMYND10, POMGNT1, ABCB1, SOD3, MT-CO1, OTOA, LSS, TNFRSF1A, ITPR2, TIMP2, IGF2BP2, AGBL2, CD163, CDH2, GBA1, UCP2, COL6A3, LTBP4, VAV2, TIMP1, THBS2, PIK3CG, CYP2A7, NOG, TTR, NEXN, SRBD1, ATL1, LMNA, SLC4A11, DVL1, SALL1, CTSE, POLB, HIP1, ITGB1, LTA, STK11, PTGDR, CTDP1, NR1H3, CGA, ADRB3, STAT3, ELN, GCM1, NR3C2, ZIC2, CCR6, GABRG2, NPPA, ERBB2, GZMB, ANGPT2, HSPB3, ELP1, DSCAM, LIM2, RAPSN, TBX20, RAB7A, EGR1, PPP3CA, GAS6, TENM3, BRCA2, OPTC, IFIH1, ADAM10, ENAH, RARB, SMAD3, RFX3, IAPP, ABCC2, THBS1, ENO2, CAPN3, ANO5, PVALB, FOSL1, KARS1, TINF2, TCAP, MT-ATP6, PLEKHM2, P3H2, GSTP1, POSTN, GJD2, RELA, GMPPB, HEXB, DES, TSLP, BCLAF1, AR, NEFL, HTR2B, MPZ, ASB10, NHS, SELP, HOPX, EZH2, CALR3, PAX3, CTNND2, RBM15, FTL, DIAPH3, PAX5, PSEN2, CRYAA, NUP160, ABCG1, CCAR2, DGKZ, LEPR, MMP12, GFPT1, MT-ND4, LGI2, KITLG, TXNRD1, FCER1G, NR4A1, PPARGC1B, CAPN1, CCND1, KCNJ13, ADRB1, ATP8B1, LOXHD1, FKTN, IL16, ALPK3, EPHX1, CAB39, L3MBTL4, ARHGAP6, TPST2, TGFB2, SLC7A1, MRPL3, APOM, PLEC, PRKCB, TLR3, CTCF, SYN2, RELN, HRH4, RGN, EGLN1, AQP1, TLR7, NPPC, SLC19A2, BCHE, DCTN1, LTF, NPR1, TRIM72, SGK1, AVPR1B, OAS1, MYO3A, DNAJC3, PKD1, CDKN1A, LRP1, ATOH7, NDRG1, TMC1, NPPB, GRIN1, PTPRN, KCNJ1, LTB4R, RHD, TSPEAR, WRAP53, TRPC1, VTN, TNPO3, KCNJ3, VSX2, S1PR3, GCNT2, EDN2, CCDC50, LOXL1, CBL, FLNA, KANSL1, BMAL1, SPI1, CDH1, PPT2, TG, CLCN3, NR1H4, FOXC2, ALAD, NDUFB9, B2M, SLC4A10, POGLUT1, TRPS1, LHFPL1, TRH, FXYD5, OTOS, TPM4, NOS1AP, UBB, SIX6, GAN, CHRNA1, EPHX2, INPPL1, RBFOX1, OSTM1, GCG, GPC1, SERAC1, NMNAT1, FGF2, SH3PXD2B, DYNLL1, STARD6, SLC7A2, PGM1, MAOA, KDM5B, SLC22A2, CASP3, MCL1, NGF, PITX1, PDE2A, GDAP1, CDH5, MYPN, PRKAB2, TAX1BP3, HSPB1, ACTA2, RSPH1, GFAP, IL37, NOP10, MTOR, IL17RD, PIK3CA, MITF, ADNP, ALDH3A1, TOR1AIP1, ATP1B3, MYO9B, KIF1B, LAMB3, SLC16A12, GPC3, NTRK2, PLA2G4A, CHL1, ARSA, FGB, FGF21, DNAH8, LARGE1, CXCL12, HMGA1, ATP6V1B1, UTS2R, AKT2, SPINK1, RBM20, FGF23, SPEG, MYO6, AGK, MT-ND3, RAX, BEST2, DBH, ATF4, SLC22A4, VCP, RXRA, FXYD3, AQP9, CRYBA1, CFAP221, WDR4, NDUFV1, CLN3, CXCR4, TRPC6, ESR1, F5, TBK1, EP300, CP, RCN2, MYH9, KCNJ5, MAP3K12, DMXL2, WBP2, LGALS3, MC4R, MEST, TGFBI, ABHD12, ITIH4, P2RX7, CAVIN1, TBX1, DNAAF6, OVOL2, NDUFB11, PAX8, GLRX, BIRC5, MYL2, JARID2, ADIPOR1, HSPA4, USP36, LAMA2, SLC17A8, AGRN, JAZF1, B3GALNT2, CCL19, IP6K1, PFDN1, GJA1, SIPA1L3, IL5, TECTA, ALPL, SCNN1A, QPCT, PTPN1, BARHL1, ALDH1A3, S100A8, CRYGC, PPT1, HDAC6, KCNA3, EGF, FNBP4, PRPS1, HCN1, XRCC1, SURF1, COQ6, OTOP1, RPGR, TRPC4, GJB2, GAA, ACTG1, CREB1, MAPK8, GCLM, PON1, ATP4B, MYL3, LINGO2, PRRC2A, COL4A5, FGF1, CLPB, LRRC10, SLC1A1, NRAS, ODAD3, NPC1, MMP2, NLRP3, PRKCQ, CSF3, LEP, MSH6, FIG4, PGR, BFSP1, DNAAF5, ANGPTL7, LCN2, ANK2, CYSLTR1, SMAD5, GRXCR2, MAFG, IL12RB1, CSDC2, CHRNB1, SCN3B, PGF, SFRP4, TERT, IL20, KAT14, LMX1A, PAK1IP1, PROM1, SLC5A3, DNM1L, RAB27A, GGCX, CXCR3, MMP3, RAC1, IFNK, SMPD1, DDAH1, ATOH1, CFL2, ANKH, PARK7, POPDC1, IL1RN, KCNQ4, NDUFS3, PIK3CD, PEX7, EGLN3, TXNRD2, IFNG, MLXIPL, SELL, STIM1, LUM, THBD, C3, DNAAF11, VASP, PRDM16, GIPR, HHEX, PRKAA1, TWNK, FRG1, CCL3, TLR10, CASK, TJP2, SENP1, NAMPT, SCPEP1, C1QTNF12, CLRN1, CLCN6, PECAM1, GSDME, FBXL4, MED12, TMPRSS3, SETX, DTNA, OBSCN, CHRNA4, AGL, PDE3A, RETREG1, DRP2, MAP3K1, CAMK2A, KCNH2, NDUFA10, BMP4, VDR, LIPE, PPFIA2, AVP, LRP12, CNGB1, SYT11, SEMA3E, IRF4, IL10, PTK2, OLR1, ATP1B1, PPARGC1A, ERCC2, MYOZ3, FREM1, FGFR1, KCNQ1, CD151, BIRC6, AADAC, GLO1, WNT3A, CA12, TGFB1, ITGAV, POU1F1, DNAH1, USH1G, CD36, TNFRSF1B, INHBA, CLDN1, FASN, MEF2C, SUCLG1, NOS1, SYT1, WWP1, JAG1, RUNX3, GPD1, DNMT3A, A2M, ELOVL5, TACO1, SPTBN4, BMP7, PLCB1, MMP9, TPM3, CHRND, RFX7, CHI3L1, COL8A1, PPP1R3A, SCFD2, WWTR1, APOA5, MECP2, TNNI3, ORAI1, TLR4, MSRB3, PROS1, ATP13A2, PTPRG, DTNB, HSF4, TPO, PCMTD1, IL1R1, IGHMBP2, PDCD1, AIRE, PBX1, GC, UMOD, FAH, PDX1, MUC1, CCL24, PEBP1, LAMP2, NGFR, ALPK1, NOX1, TBC1D21, CNTNAP4, MYOZ1, DRD3, MYH14, NOS2, KERA, COA5, WHRN, NAPSA, CCDC66, RSBN1, LRPAP1, CAVIN4, TIMP3, COL3A1, GLIS3, EXOC2, LHFPL2, SPAG17, UBE4B, CRYBB1, FGD4, FOXO3, ABCC1, MIP, AGBL1, PTGS2, TXNIP, PLN, SRCIN1, LEF1, HTT, YWHAH, CACNA1H, REN, ACP5, OGG1, ABCA1, ZBTB17, EGFR, MYO15A, FABP2, OGN, NPSR1, PHC1, DAG1, MYF5, HTR1A, SYP, SOD1, PDE8B, DEAF1, IGF1R, ARHGAP36, CACNA1C, SOCS3, COMP, GPR153, COA8, TYK2, G6PD, CCL26, GLCCI1, CXCL10, SDHA, MYOT, ITGB2, WNT5A, DRD1, SLC30A8, MAPK8IP1, BSCL2, HMOX1, GPIHBP1, TERF1, HCRTR1, ACTN2, KCNAB1, PIK3C3, CACNA1G, PSEN1, TMCO1, C5AR2, CABP2, SLC1A2, FLNB, IRS2, TMC2, NPY, EML1, OPTN, NDUFS8, AGPAT2, ADORA2B, CASP8, CDKN2B, DNAI1, CEACAM16, DNAAF4, DNM2, TFEB, ITGAL, GJB3, SCO1, GLUL, ABCB6, SFTPC, PTGFR, CPLX2, GALK1, PPARA, RIT1, IL25, SIX1, MAPK14, TNFRSF11B, HAMP, PNPLA3, IKBKB, HCCS, TPM2, ATP2A2, CTR9, NTRK1, NAA10, NDUFAF2, CTSS, DMBX1, CD69, DNAI2, ADRA2C, FAM111B, WNT5B, ADIPOR2, GPSM2, ADAM9, SNAI2, SLITRK6, RPGRIP1, IL22, BIN1, ABCA3, IDE, GABRA3, PACS2, LIPC, HSPA5, DZANK1, HARBI1, NME8, PARN, TGFBR2, SOST, FGF20, COX15, TNC, DUSP1, ITPR3, CEP78, IL13, AKT1, BLM, SLC14A2, IQCM, IL31RA, STXBP5L, MYH7, COL4A4, MICU1, NDP, KCNMB1, INS, TSPO, PPARD, CHST3, POMC, IL33, CAV3, PDSS2, F2RL1, TRPV1, NDUFA12, ANGPTL4, FKRP, GRXCR1, LCLAT1, CAMP, NPR2, PTGS1, MSRA, CAT, PLEKHA7, SELE, FGFR2, CAV1, SNX3, CD44, ARAP1, WRN, CDKAL1, SMC5, CMKLR1, TBX21, ACSL4, FOXE3, DNAH7, KCNMB3, PTPRJ, FXR1, CYP27A1, ATP5F1B, ESRRG, NDRG2, SOCS2, CYP46A1, LDLR, CHAT, CKAP5, CRYBB2, PYGB, CLDN9, CATSPER1, TAP1, TLR1, PAPPA2, HOXC13, DNAJA3, NDUFS7, DOCK8, OXTR, NOX4, MRPS12, RAB39B, IL6, SPEF2, NCOA6, IRAK4, SERPINF1, SEMA3A, ARG2, PMM2, C5, SIRT1, GHR, MTMR14, VCL, ATP2B2, TGFB3, GATA2, CD79A, TFPI, FGF19, ATP1B2, NTF4, HSD11B2, KRT3, CYSLTR2, ITGA1, SH2B3, CRYAB, CCDC39, IL18, GJA3, MT-ND4L, TCOF1, VCAM1, HOXA1, SYNE1, PLOD3, DIABLO, TRPV2, GLP1R, KLB, TTN, CALB1, B4GALNT2, ICOS, GIPC3, CSTA, IL33R, ARHGEF10, SLC12A6, GDF3, ARHGEF12, SPINK5, UNC45B, BTC, UBIAD1, OTOR, CHMP4B, MYO7B, PRKAG2, PEA15, TP63, COX10, STAU2, MET, POMT2, PNPT1, GRIN2B, PRL, TGFBR3, ADRA2A, GLRX5, AKR1B1, CACNA1A, LGR4, CAMLG, PPP1R12A, FGGY, UCHL1, SLC23A2, TPH2, MSTN, KLF11, C3AR1, CLN5, TLL1, CTNNB1, SELENOS, SLC9D1, IL17A, MYBPC3, OTOF, SCN10A, SHH, PJVK, TYR, BGLAP, WNK4, MATR3, HNRNPDL, FBN2, PIK3R1, ALDH1A1, COQ4, TRMT10A, DLK1, MAPT, VKORC1, HRAS, CARD11, TRPV3, SLC12A5, FOXP2, ASIC2, ABCC4, BEST1, CCDC78, CASR, AICDA, KDM4B, KLK2, ASPN, MTMR2, NLRP1, AP1S1, TNFRSF11A, SCN1A, COL12A1, AIFM1, TMIE, SNTB1, ESPN, CACNG8, ABO, ADCY1, COA7, DDAH2, HNF1B, PLAU, SKI, LGI1, PKLR, KRT17, BCOR, MYOF, C1QA, KCNA2, TMX3, TFRC, COL4A2, SLC25A4, FNDC3B, EFEMP1, MT-CO3, NCK2, SLC2A3, CRYBA2, IGFBP3, PARP1, SLC5A5, ABCC8, SLC2A4, FMR1, CWC22, MAFK, COL17A1, CLIC2, LIN28A, SERPINE1, TFB1M, SOS1, NKX2-8, GDF2, GMDS, SREBF1, BTNL2, TDRD7, ZBTB10, OPN4, IL4, CCR5, DNAJA1, LDB3, CD40, KLF10, MYLK, CAPN2, FAIM2, GRHL2, CD164, ITPR1, BAX, ME2, CAV2, ATXN2, RARRES2, DENND1A, SERPINA12, PDZD7, GATAD1, FLT1, APOA1, DNAAF1, CLOCK, HNF4A, EDN3, PAMR1, IL19, UQCC1, RNLS, PGAP4, FOXRED1, DUOX2, TEK, CDKN1B, IGFBP2, PTPN22, MCAM, EPS8L2, PDPN, ELP4, F8, CNBP, KREMEN1, CCL2, FAAH, EGR2, RB1, CCL22, TNFRSF19, POMGNT2, BRAP, DNAJB6, BAK1, PRDX4, SOX10, DYSF, CRP, DPH3, PDE10A, BCL2L1, FN3K, WDR36, NAA25, TAP2, ZNF804B, NCOR1, ZDHHC21, TP53, GOT2, PAX4, MYOC, EIF2AK3, TFE3, VCAN, FGFR3, PRKACA, HMOX2, CASP9, SLC6A4, MED1, STAT1, H6PD, IL23A, MFSD8, CDC7, IGFBP7, TMEM232, LRP2, CAPN10, ADAMTS10, NRG2, LGSN, IL12A, GPD2, MTNR1B, DPM3, TLR6, OCLN, RIGI, GRIN2A, RPS6KA1, SOX2, SLC9A1, PPP1R12B, PCARE, FOXP1, CSRP3, HIF1A, SCN5A, PEX6, PCNA, TGM2, IARS2, PDK4, HDAC3, FOXO1, GPR161, AKAP5, HSPB8, LAMA1, MBNL1, CCL27, GBE1, FFAR1, RGS2, GSTA4, THRB, TSHR, SLC11A1, AGER, ELMOD3, PRDX3, BCL11B, CCL17, YAP1, CLDN2, PTEN, ALMS1, HOGA1, COL13A1, CACNA1B, PTPN2, NHP2, GPT, GJB1, COL5A1, MPO, DERA, IGF2, ZEB2, IL23R, CCNO, LOXL2, NXNL1, CDK5R1, COL18A1, GRID2, BMP2, HSPD1, ACSS3, MAB21L2, ADIPOQ, FAT1, EPAS1, IL18R1, SMOC1, GHSR, MMP14, MDM4, ITGA7, DOK7, TFAP2A, BCS1L, TNF, MMP13, IGF1, KCNQ2, HSP90AA1, IL12RB2, SLC3A2, GABRA6, CCR4, SLC5A1, ZFPM2, CLCN7, HNMT, SMARCA4, GCK, SOX9, SPTLC2, SORCS1, ACADVL, PELI1, AKAP9, NR1I2, PITPNC1, HYDIN, CXCL13, SUMO1, LIMS2, OTOG, CTSK, SPP1, MYBPH, RBP4, GNAI2, PABPN1, IYD, GYS1, CTSD, IL2RA, CACNA1D, ATP6V1B2, HOXB7, MAP2K1, SNTB2, MTHFR, ESM1, ADA, PIKFYVE, SNTA1, ROCK1, SLC26A2, HAND1, AGTR1, ANGPTL8, MCM2, S100B, EMD, FYCO1, GNAS, FADS3, STS, TMOD1, DNAAF2, CYP1A1, CACNA1I, PTPRQ, MT-ND1, RAD51, ALB, JAK2, F2, FHOD3, CD40LG, CX3CR1, LPL, SGCE, PCDH1, MMP7, PTPN11, MYOZ2, IL27, LEMD2, IGFBP4, SLC9C1, CTH, ITIH1, FBXO32, LIN7A, TRAF6, RYR1, THY1, YTHDC1, MAP2K2, FLNC, PGC, PRKD1, STRA6, ELANE, CPOX, CYP4V2, IL13RA2, JAK1, CD28, ADAMTS9, RORA, DMPK, IRS1, PCK2, PHTF1, ATM, GALT, KDR, HNF1A, UTS2B, MYO7A, VAX1, EPS8, DTNBP1, MCOLN3, ASB2, PROC, TNNI2, KCNJ2, ALDOB, CCDC102A, FNDC5, MIOX, GPNMB, TBX2, S100A12, MTO1, CCN2, PROX1, SLC6A11, VIP, ELAC2, NQO1, NRG1, ADAM12, RPS6KA6, PITX2, SFRP5, SH3BP2, NDUFV2, PDE5A, GJB6, ICAM1, MALT1, BDNF, TSHB, FURIN, FABP1, PTGDS, GDF5, PPARG, ESR2, LGMN, NUCB2, AK2, KCNE2, ALOX15, COL11A2, DCDC2, SPARC, COQ2, MUTYH, WT1, NUDT1, TNNT2, DNAL1, GALE, SCN2A, BRCA1, PSMD12, TIMM8A, EDNRB, TRIM63, ANKRD1, SOCS1, TNNT3, BFSP2, CARTPT, NF2, LRP5, DKK3, GOT1, MEOX2, COL1A1, KIF3A, KCNK3, PXDN, IL18RAP, ATG13, GABRA1, GHRL, VWF, PLA2G6, CYP17A1, ADAMTSL4, FOXI1, MN1, SYNE2, KL, DMD, RARA, TNFSF10, ACACA, EXT2, CRYGA, ILDR1, TNNI3K, HSD11B1, RGS6, YARS1, GPX1, SCARB2, CRYBA4, GCH1, MCF2L2, B4GALT3, MMP8, ADORA1, CTRC, IFNGR1, SNCG, GGPS1, DUOXA2, ITGA6, HOMER2, LRTOMT, STEAP4, PROP1, MSMO1, FXYD1, MTM1, TLR9, CDC14A, MZB1, SQSTM1, PDGFA, TRHR, CYP27B1, MMP1, SSPN, TRIM32, ADM, FTO, NR4A2, PDSS1, ALOX5AP, IL17F, DDR1, PADI2, TRPA1, ADAMTS17, SPTLC1, CASP4, SLC29A3, ATP2A3, CLN6, FASTKD2, CCDC40, SLC2A9, PORCN, SUMF1, SLC1A3, RBMX2, PTRH2, AMBRA1, SLC40A1, GJA8, B3GAT3, GTPBP3, OTC, APOE, FST, GNE, RSPH3, LCAT, COL4A3, RHOA, INSR, NSD1, ZEB1, PC, CXCL8, DNAJC19, CBLN1, EYA1, NOS3, APP, FBN1, STAT6, GCGR, MTF1, P2RX2, PNPLA2, CORIN, GDF15, EYA4, LAMA4, TBC1D4, HRH1, CASZ1, TRPM5, COCH, PCDH15, ADRA2B, IL1A, CPT1A, P2RY12, GJA4, MYO1A, TSC1, IL1R2, CLEC16A, GABRB3, MEIS1, ADAMTS13, FXN, ADORA2A, CEP20, ARL6, CTSH, SMCHD1, KCNQ3, PTGER4, PMEL, WNK1, IGFBP1, IL7R, MT-ND5, CRTAC1, SGPP2, PI3, GATA4, SMAD1, COL8A2, CRYGS, COL11A1, CALB2, AHI1, COQ8A, VIM, PLAGL1, DRC4, APOB, DGCR8, BCL2L11, PTH, PDLIM3, PAPPA, POMT1, COQ7, NEBL, BDH1, CHRNA6, RAF1, MAP3K5, COL6A1, EPG5, GAD1, PTK2B, CYP1B1, ICA1, SMAD2, GCKR, SLC4A4, ISL1, DKK1, ABCC5, ERCC6, UCP1, ARPC5, FAS, ISCU, TIMP4, TRPM3, SCN9A, IL2RB, COL9A2, PLTP, HABP2, CDH13, CIB2, EDN1, TCF7L2, POLR3A, SERPINB6, SOSTDC1, SGCG, TEX47, IDO1, CHD7, NTN4, CX3CL1, APOA2, APLNR, RETN, GNB4, SLC16A2, THRA, ARG1, PRKCA, TCF4, EMSY, CNGA1, EPHA5, KIF6, KRT12, DNAH6, PEX5, SGCA, FOXA3, PENK, GRM4, TFF3, SUN1, PTCH1, VAV3, HKDC1, KLHDC8B, TPP1, GAL, SLC2A1, NR3C1, RYR2, TRDN, ACSL1, SNAP25, SYNM, HLA-DRB1, SFTPB, A3GALT2, LAMA3, DDIT3, SACS, TF, ALX1, GATM, DMBT1, UTRN, ARHGEF11, DSC2, PRSS56, CCL5, NECTIN1, PDGFB, CFLAR, ACTA1, TLR2, RBP3, ITGB1BP2, CHRM2, TNNC1, GCLC, C1QTNF6, WNT3, B3GLCT, GAD2, DPP4, HFE, SUCNR1, HESX1, RHO, SIAE, GRN, TAC1, CASP12, CEBPB, HDAC2, HCN4, ACE2, UFSP2, RCE1, PTGES2, DRC1, HGF, CRYGB, CTSB, GALC, GNAQ, FOXP3, PEX1, DCN, COL2A1, CD34, GAS7, KCNJ11, HJV, SIRT6, TNFSF11, NFE2L2, GH1, ANXA6, AQP2, MT-CO2, SHBG, EPHA2, CPB2, B4GAT1, XPC, HHIPL2, IL4R, GATA3, POMK, VSX1, AGT, AOC3, SDC3, MLIP, CMIP, AMMECR1, KCNJ12, HOXA5, TGM1, MAP4K4, EXTL3, FUT5, MTRR, PDLIM5, DRD2, RSPH4A, GUCY1A1, CNR2, IGSF1, BMP6, TPH1, SYNE4, ADAM23, PIN1, KEAP1, CRYGD, USH2A, LIG3, LHFPL4, ROCK2, COX7A1, DICER1, SLC2A2, LHFPL5, RSPH6A, PMP22, INHBB, SIPA1L2, CCT5, TIMM8B, SMPX, MFN2, MYBPC2, RGMA, COL9A1, MAPK1, SBF2, COMMD1, PRPH, GABRD, SLC44A4, UBE3B, NTM, RDX, TRAPPC11, RAI1, IL13RA1, NOTCH1, CRLF2, SORL1, BRAF, NT5E, G6PC1, LTBP2, TNNT1, DPYSL2, AHSG, MAPK13, HCRT, CTSA, CTSL, LGI4, CRYM, AGTR2, GPC4, FOCAD, PTPRT, KCNN3, TNFRSF13B, MARVELD2, STX3, BICD2, MYOM1, ABCC9, FN1, MLANA, ADAM33, STRC, KRAS, NFKB1, IKBKG, SLC26A4, SERPINA1, LRRC32, ITGA2, ATP1B4, USH1C, MATN3, DNAJC5, KDM4A, POU4F2, ESRRB, CRH, NOD2, NEO1, AQP4, CASQ1, AFAP1, DDR2, ERF, IMMP1L, TNFRSF14, CYBA, NAPA, ILK, PLG, DIAPH1, MEFV, COMT, PTGDR2, SYTL2, OTX2, TBX5, CCR2, FSHR, LPIN1, RIPOR2, TFR2, KIF5A, MMAB, DNAH5, CHRNE, ARSG, CRTC2, COQ9, PRX, MT-ND6, SRF, CFTR, PTF1A, CBLB, TRMU, TIA1, ACTC1, MSX2, WFS1, MSN, GPER1, CREBBP, CDK5, COL4A1, CALR, HAVCR1, CLN8, CTLA4, FYB1, SGCB, ENPP1, PTPRN2, ZFP57, USP31, FASLG, CATSPER2, MAPK7, CSF2, POU4F3, APPL1, NOD1, EHMT2, POLD1, DACH1, EFEMP2, CLDN11, MEF2A, OCRL, REG3A, GREM1, DOCK5, HTR3C, PDE4D, DCAF17, PCK1, SLC6A3, TNFRSF12A, ENG, NSDHL, EPO, BRD2, CNTN1, CALCRL, GSK3B, OBSL1, TRPM7, DEFB1, BAG3, DNAH11, CLIC5, CYP2A13, COX14, CPNE1, ACHE, IMPDH2, VEGFA, CLCN2, PTPRS, TYRP1, ITGAM, BSND, SLC12A7, CLDN14, POLG, DPCD, ILF3, TRMO
